Paper: PMC12595329
Source: Rummagene, which extracts columns of genes from supplementary tables. Genes are given as human symbols even where the study used another organism, and not in the table's order.

Column: ijmsv22p4432s2.xlsx-Table_S10-Unnamed_1
Genes (49): TP53, GSTP1, NICN1, ZFP90, HAUS4, FLACC1, ZNF23, RBM6, SPIRE2, CPNE1, ANXA9, DNAJC18, REELD1, CDK10, C1QL4, SETD9, SMC2, BORCS7, IFT38, ARL3, CTSW, SPAG1, SEPTIN12, SMIM22, FOXO6, HOXB8, AGAP4, PSCA, RPH3AL, ABCC5, TRIM59, NOL10, TELO2, MEIOB, MAEA, VPS9D1, L3MBTL3, LRRC69, TPSD1, RNF123, BLTP3A, ZNF689, GNMT, WFDC3, PM20D1, HAPLN4, CAPN12, TMEM17, LYNX1

Column: ijmsv22p4432s2.xlsx-Table_S10-Unnamed_2
Genes (50): NICN1, SETD9, TMEM17, TEC, TELO2, L3MBTL3, NOL10, VPS9D1, MAEA, TRIM59, CDK10, REELD1, SMC2, BLTP3A, BORCS7, PM20D1, ABCC5, RPH3AL, GSTP1, ZNF23, HOXB8, GNMT, TPSD1, SMIM22, AGAP4, LRRC69, PSCA, C1QL4, CPNE1, LYNX1, HAUS4, WFDC3, IFT38, ZNF689, SEPTIN12, SPIRE2, FOXO6, HAPLN4, MEIOB, CTSW, ARL3, TP53, ANXA9, ZFP90, RNF123, SPAG1, FLACC1, RBM6, DNAJC18, CAPN12

Column: ijmsv22p4432s2.xlsx-Table_S11-Unnamed_1
Genes (159): CABLES2, FLACC1, FBXO38, MLPH, LIMA1, HAUS8, HKDC1, C9orf78, SLC2A4RG, PBXIP1, HAAO, PIBF1, DBNDD1, CDK9, BANP, EFCAB13, HCN3, C2orf42, DNAJC3, GSK3A, PLG, SMIM14, ZNF793, C5orf34, PAIP1, C19orf33, CTSH, CHMP1A, USP39, FANCA, MPHOSPH6, SLC37A2, BBS7, NSUN4, DNAJB1, ELL3, ANGEL2, CEACAM21, PPA2, FLYWCH2, FEM1A, GMIP, SMC2, STYX, DMAC2, VPS9D1, MANBA, NLRC3, PSMG4, CBFA2T3, SPATA33, ETV2, PPP2R5D, ERAP2, MYO1H, FPGS, DPEP1, KRT1, CTSS, SLC6A3, PYGB, GSKIP, AKIP1, UBA7, VSIG10, ZNF595, NCOA6, TGM3, BNIP2, ZNF846, H3C13, CDK10, ATP8B3, GSTM1, MST1R, TOR1B, GBA1, TGOLN2, CCDC88B, ERVFRD-1, IGFLR1, TMA16, TTLL1, EARS2, CREB3L4, SPPL2A, ATP11B, RCN3, LY6K, BORCS7, SLC14A1, WFDC10B, LRRC46, RBM6, GMPPB, HAUS6, AAK1, KIF3B, BRI3, PHTF1, HAUS4, SAR1B, CYP4F3, RAB4B, LYNX1, ACSF3, BLTP3A, FXYD7, DNAJC18, MRPS34, RHOD, LDAH, CHRNA3, EEF1AKMT2, THBS3, FAAH, ABI1, CHMP2B, ARNT, ENTPD6, ZBTB32, DCAF12, LRRC69, STRC, UQCC1, SMPD2, SPIRE2, NEDD9, TASOR, LAMC1, ODF2, BAIAP2L1, ABHD12, EIF1AD, BIK, PM20D1, CHMP4C, AP4E1, JAML, WASHC3, MADD, TRIM59, STRADB, CEP250, SPAG1, AP4B1, CHRNA5, MDK, USP20, KCNK6, ZNF561, NRROS, SACK1D, WFDC3, RAB29, POLI, ALKBH5, PLAC9, FAM162B

Column: ijmsv22p4432s2.xlsx-Table_S12-Table_S12_Detailed_results_of_colocalization_results
Genes (19): LYNX1, WFDC3, SETD9, L3MBTL3, AGAP4, BORCS7, NOL10, SEPTIN2, CPNE1, HAUS4, TMEM17, TELO2, ERAP2, PSCA, GNMT, DNAJC18, RBM6, PM20D1, SPIRE2
